Source: Rummagene, which extracts columns of genes from supplementary tables. Genes are given as human symbols even where the study used another organism, and not in the table's order.

Genes (11): BBS9, C12orf57, C2, C3, C4A, C5, C6, C7, C9, PLAC8, SUPT20H
Column: Data_Sheet_1.xlsx-Supplementary_Table_1-cgMLST_cluster
Caption: against all examined antimicrobial agents in both the tested medium under the tested conditions (**Supplementary Table 4**)  Minimum inhibitory concentration values for S. Telelkebir strain FJ001 under various different conditions  Click here for additional data file

Paper: PMC8358458
